Paper: PMC6232527
Gene lists read by software from the paper's tables and supplementary files (Rummagene). Names were converted to human gene symbols, whatever the organism studied; row order is not kept.

Column: Table_2.DOCX-0-Gene
Caption: Table S1, while syndromic polydactyly entries from OMIM have been summarized in Supplementary Table **S2**  Syndromic polydactyly disorders, genes  Click here for additional data file
Genes (134): ACOX1 ALX3 ALX4 ARL6 B9D1 B9D2 BBIP1 BBS1 BBS10 BBS2 BBS4 BBS5 BBS7 BBS9 BMP4 BMS1 C2CD3 CC2D2A CCND2 CD96 CDKN1C CEP120 CEP164 CEP290 CEP41 CFAP418 CILK1 CKAP2L COG6 COL2A1 CPLANE1 CRB2 CSPP1 DACH1 DDX59 DHCR7 DLL3 DNAI1 DNMT3B DYNC2H1 DYNC2I1 DYNC2I2 DYRK1A EBP EFNB1 EVC FGFR1 FGFR2 FGFR3 FRAS1 FREM2 FUZ GDF5 GDF6 GJA1 GLI2 GLI3 GPC3 GRIP1 HOXA13 HYLS1 IFT140 IFT172 IFT27 IFT43 IFT80 IHH INPP5E KIAA0586 KIF7 LBR LMBR1 LZTFL1 MBTPS2 MEGF8 MEOX1 MIPOL1 MKKS MKS1 MSX1 NEK1 NPHP3 NSD1 OFD1 OTC P4HB PAX1 PAX2 PHF8 PHOX2A PIK3CA PIK3R2 PITX1 PKD1 PORCN PROM1 PTCH1 PTCH2 PUF60 RAB23 RBBP8 RBM10 ROR2 SALL1 SALL4 SC5D SDCCAG8 SMOC1 STRA6 SUFU TBX1 TBX22 TBX3 TBX5 TCTN3 TFAP2A TFAP2B TMEM138 TMEM231 TMEM237 TP63 TRIM32 TTC21B TTC8 TULP3 TWIST1 UBE2T UBE3B UQCC2 WDPCP WDR19 WDR35 WNT7A ZFP57

Column: Table_1.DOCX-0-Genes
Caption: postaxial, preaxial, and complex polydactylies. Non-syndromic polydactyly types have been presented in Supplementary Table **S1**  Non-syndromic polydactyly types, genes  Click here for additional data file
Genes (6): GLI1 GLI3 IQCE MIPOL1 PITX1 ZNF141
